Source: Rummagene, which extracts columns of genes from supplementary tables. Genes are given as human symbols even where the study used another organism, and not in the table's order.

Genes (11): AR, ATF4, BRCA1, HIF1A, JUN, JUND, NFKB1, RELA, SP1, TF, TP53
Column: mmc2.pdf-1-Unnamed_2

Genes (11): E2F1, E2F3, E2F4, E2F6, MYC, MYCN, RB1, SP1, TF, TFDP1, TP53
Column: mmc2.pdf-1-Unnamed_4

Genes (9): ACTB, CCND1, CDKN2A, DDIT3, E2F1, EIF2AK3, MKI67, TXNRD1, TXNRD2
Column: mmc2.pdf-4-Gene

Paper: PMC12816872
